Paper: PMC10555731
Gene lists read by software from the paper's tables and supplementary files (Rummagene). Names were converted to human gene symbols, whatever the organism studied; row order is not kept.

Column: supplementary_material_3_deg_list_bbad344.xlsx-Sheet1-Oleanolic_acid
Caption: Click here for additional data file
Genes (186): AARS1, ABCG1, ABLIM3, ADM2, AJUBA, AKAP19, AKNA, ALDH1L2, ANK2, ANKRD1, ANXA3, APBB2, APLF, APOL6, ARHGEF2, ASNS, ASS1, ATF3, ATF4, BBC3, BCAT1, BEX2, BEX4, BTC, CAPN5, CARS1, CBS, CCT6B, CDC42EP1, CDCP1, CDH4, CDRT4, CEBPG, CFAP263, CHAC1, CHRFAM7A, CIMIP2B, CITED4, CLGN, COXFA4L2, CPEB1, CSF2RA, CSTA, CTPS1, CXCL2, CXCL5, CXCL8, CYP4V2, DDIT3, DDIT4, DMRTA1, DOC2B, DPY19L2, DRD1, EIF4EBP1, EREG, ERFE, ERN1, ESAM, FAM228B, FAM86B1, FBXL16, FLRT1, FOSL1, FUT1, FYN, GADD45A, GDF15, GFPT2, GPD1L, GPR27, GPT2, GRB10, GREM1, HHIP, HOXB9, HRK, HSPA13, IARS1, ICAM1, IFRD1, IL11, IL20RB, INHBE, IRAK2, JDP2, JUN, KCNG1, KCNH1, KDM7A, KIF1A, KIF21B, KLF11, KLHL3, KLHL35, KRT80, LAMA4, LAMC2, LAMP3, LCN2, LY6K, MARCHF4, MCTP1, MOCOS, MORN4, MTHFD2, N4BP3, NALCN, NFKB2, NGEF, NIBAN1, NIPAL4, NMRK1, NPAS1, NPIPA7, NSUN7, NUPR1, OGT, OPLAH, OSBP2, OSBPL6, PABPC1L, PCK2, PDGFB, PEAR1, PHGDH, PIP5KL1, PLA2G4C, PLAU, PMAIP1, PODXL, PPP1R15A, PRKG2, PSAT1, PSMA1, PYCR1, PYGB, RAB39B, RASA4B, RBCK1, RBFOX3, RGPD6, ROBO3, SERPINB8, SERPINE1, SESN2, SH2D2A, SLC16A14, SLC1A4, SLC43A1, SLC6A9, SLC7A1, SLFNL1, SMOC1, SNORC, SNTB1, SORCS2, SP140L, SPX, STC2, STK33, SYTL1, TAS2R20, TCEA1, TGFA, THBD, TM6SF1, TMEM268, TMEM79, TNFRSF9, TRIB3, TRIM73, TSC22D3, TSEN15, TUBB2B, TUBE1, ULBP1, UNC5B, VDR, VLDLR, WARS1, XDH, XPOT, YARS1, ZNF674, ZNF853

Column: supplementary_material_3_deg_list_bbad344.xlsx-Sheet1-Unnamed_1
Caption: Click here for additional data file
Genes (66): ACYP1, ADAT3, ALDOC, AP1M2, APOL1, ARRB1, ASB4, ASGR1, AXIN2, BAAT, BCAS1, BIN2, CA9, CABYR, CALR, CCND3, CDKN2D, CLIC3, CP, DACT2, DPEP1, EGLN3, EPHA7, FADS2, FGA, FGB, FGG, GAL3ST1, GPX2, HMGN5, HPDL, HSPA1A, HSPA1B, HTR2B, HYAL1, INSL4, KLB, KLHL13, MGAM, MPP2, MT-ND6, MYORG, NAP1L2, NCCRP1, NDRG2, NEB, NECAB2, NES, P2RY6, PALM3, PCSK9, PHOSPHO1, PPFIA4, PRSS35, PRTN3, RHOV, SACK1A, SLC16A3, SLC29A4, SLC5A5, TF, TUBB4A, TUBB4B, UGT1A6, VAV3, ZNF608

Column: supplementary_material_3_deg_list_bbad344.xlsx-Sheet1-Hedergenin
Caption: Click here for additional data file
Genes (103): AARS1, ABCG1, ADM2, AKNA, ALDH1L2, ANK2, APLF, APOL6, ARHGEF2, ASNS, ATF3, BCAT1, BEX2, BTC, CAPN5, CARS1, CBS, CDH4, CEBPG, CHAC1, CLGN, COL16A1, COXFA4L2, CSF2RA, CSTA, CYP4V2, DDIT3, DDIT4, EIF4EBP1, FBXL16, FLRT1, FUT1, GDF15, GOLT1A, GPT2, GREM1, HOXB9, HRK, IARS1, ICAM1, IFRD1, IL11, INHBE, IRAK2, JDP2, JUN, KCNH1, KIF1A, KIF21B, KLHL3, LAMC2, LAMP3, LONRF3, LY6K, MARCHF4, MCTP1, MTHFD2, NIBAN1, NIPAL4, NUPR1, OGT, PABPC1L, PCK2, PHGDH, PIP5KL1, PLA2G4C, PMAIP1, PRDM13, PRKG2, PSAT1, PSMA1, PYCR1, RAB39B, RBCK1, RGPD6, ROBO3, RPS6KA2, SERPINA3, SERPINE1, SESN2, SLC1A4, SLC43A1, SLC6A9, SLC7A1, SLFNL1, SMOC1, SNTB1, SORCS2, SPX, ST20-MTHFS, STC2, TM6SF1, TRIB3, TSC22D3, TUBE1, ULBP1, UNC5B, VLDLR, XPOT, YARS1, ZNF239, ZNF674, ZNF853

Column: supplementary_material_3_deg_list_bbad344.xlsx-Sheet1-Unnamed_3
Caption: Click here for additional data file
Genes (20): AGMO, ALDOC, AP1M2, AXIN2, CA9, CCND3, CIDEB, CLIC3, EGLN3, EPHA7, HYAL1, INSL4, KLB, KLHL13, NR4A1, PCSK9, PRTN3, SLC5A5, TUBB4A, UGT1A6

Column: supplementary_material_3_deg_list_bbad344.xlsx-Sheet1-Combi_O_H
Caption: Click here for additional data file
Genes (193): AARS1, ABCG1, ABLIM3, ADM2, AJUBA, AKNA, ALDH1L2, ALOX12B, ANK2, ANKRD1, ANXA3, APBB2, APLF, APOL6, ARHGEF2, ARMCX4, ASNS, ASS1, ATF3, ATF4, BBC3, BCAT1, BEX2, BTC, CAPN5, CARF, CARS1, CBS, CCDC146, CCT6B, CDC42EP1, CDCP1, CDH4, CEBPG, CFAP263, CHAC1, CIMAP1B, CITED4, CLGN, COL16A1, COXFA4L2, CPEB1, CSF2RA, CSTA, CTPS1, CXCL2, CXCL5, CXCL8, CYP4V2, DDIT3, DDIT4, DMRTA1, DOC2B, DPY19L2, DUSP8, DYSF, EIF4EBP1, EREG, ERFE, ERN1, ESAM, F7, FAM228B, FAM86B1, FBXL16, FHL2, FJX1, FLRT1, FOSL1, FUT1, FYN, GADD45A, GDF15, GFPT2, GOLGA8O, GOT1, GPD1L, GPR27, GPT2, GRB10, GREM1, HERPUD1, HIC1, HOXB9, HRK, IARS1, ICAM1, IFRD1, IGDCC4, IL11, IL15RA, IL20RB, INHBE, IRAK2, JDP2, JUN, KCNG1, KCNH1, KDM7A, KIF1A, KIF21B, KLHDC7B, KLHL3, KRT80, LAMA4, LAMC2, LAMP3, LONP1, LONRF3, LOXL2, LY6K, MARCHF4, MCTP1, MOCOS, MORN4, MSC, MTHFD2, N4BP3, NAV2, NFKB2, NGEF, NIBAN1, NIPAL4, NKX2-8, NPAS1, NSUN7, NUPR1, OGT, OPLAH, OSBPL6, PABPC1L, PCK2, PEAR1, PHGDH, PIP5KL1, PJVK, PLA2G4C, PLAU, PMAIP1, PPP1R15A, PRKG2, PSAT1, PSMA1, PYCR1, PYGB, RAB39B, RBCK1, RELB, RGPD6, ROBO3, RPS6KA2, SAMD4A, SERPINA3, SERPINE1, SESN2, SH2D2A, SLC1A4, SLC1A5, SLC43A1, SLC6A15, SLC6A9, SLC7A1, SLFNL1, SMOC1, SMOX, SNORC, SNTB1, SORCS2, SPX, STC2, STK33, SYTL1, TCEA1, TM6SF1, TMEM268, TMEM79, TNFRSF12A, TNFRSF9, TRIB3, TSC22D3, TTLL11, TUBE1, ULBP1, UNC5B, VAV1, VEGFA, VLDLR, WARS1, XDH, XPOT, YARS1, ZNF674, ZNF853

Column: supplementary_material_3_deg_list_bbad344.xlsx-Sheet1-Unnamed_5
Caption: Click here for additional data file
Genes (76): ADAT3, AGMO, ALDOC, AP1M2, APOL1, ARRB1, ASGR1, AXIN2, BCAS1, C4B, CA9, CABYR, CALR, CCND3, CDKN2C, CDKN2D, CIDEB, CLIC3, CP, CSNK2B, DHCR24, DNAJB5, DPEP1, EGLN3, EMP2, EPHA7, FADS2, FAM111B, FBLN5, FGA, FGB, FGG, GAL3ST1, GPX2, HLA-DMA, HMGN5, HSPA1A, HTR2B, HYAL1, INSL4, KLB, LRG1, MGAM, MICB, MT-CO3, MT-ND5, MT-ND6, MUC16, MYORG, NAP1L2, NCALD, NCCRP1, NDRG2, NEB, NECAB2, NES, NR4A1, NR4A3, OAS1, PALM3, PCDHGC3, PCSK9, PPFIA4, PRTN3, RAB3A, RASL11A, RNF43, SACK1A, SLC16A3, SLC29A4, SLC5A5, SYTL5, TF, TUBB4A, TUBB4B, VAV3

Column: supplementary_material_3_deg_list_bbad344.xlsx-Sheet1-Gallic_acid
Caption: Click here for additional data file
Genes (21): ALPK3, CASKIN1, CDK5R2, CHRNA3, CSPG5, DHRS2, DNAJB9, EML6, EPPK1, GIPR, HMOX1, KIF1A, MARCHF9, RAPGEF3, SEC24D, SLC1A1, SLC22A31, SLX1A, SULT1A3, SYT7, ZNF469

Column: supplementary_material_3_deg_list_bbad344.xlsx-Sheet1-Unnamed_7
Caption: Click here for additional data file
Genes (26): ACOT4, ADPRH, AGMAT, ANPEP, ARHGEF5, C4B, CAND2, CYB5R2, DTX3, EMILIN2, EPCAM, FLNC, GLUL, GREM1, HENMT1, MAGI2, MAP6, MARCHF4, PPP1R3G, PRODH2, PRTFDC1, RYR1, SALL4, TMEM98, TTC39A, ZNF544

Column: supplementary_material_3_deg_list_bbad344.xlsx-venn_diagram-OA
Caption: Click here for additional data file
Genes (42): ACYP1, AKAP19, ASB4, BAAT, BEX4, BIN2, CDRT4, CHRFAM7A, CIMIP2B, DACT2, DRD1, HHIP, HPDL, HSPA13, HSPA1B, KLF11, KLHL35, LCN2, MPP2, NALCN, NMRK1, NPIPA7, OSBP2, P2RY6, PDGFB, PHOSPHO1, PODXL, PRSS35, RASA4B, RBFOX3, RHOV, SERPINB8, SLC16A14, SP140L, TAS2R20, TGFA, THBD, TRIM73, TSEN15, TUBB2B, VDR, ZNF608

Column: supplementary_material_3_deg_list_bbad344.xlsx-venn_diagram-combi
Caption: Click here for additional data file
Genes (53): ALOX12B, ARMCX4, CARF, CCDC146, CDKN2C, CIMAP1B, CSNK2B, DHCR24, DNAJB5, DUSP8, DYSF, EMP2, F7, FAM111B, FBLN5, FHL2, FJX1, GOLGA8O, GOT1, HERPUD1, HIC1, HLA-DMA, IGDCC4, IL15RA, KLHDC7B, LONP1, LOXL2, LRG1, MICB, MSC, MT-CO3, MT-ND5, MUC16, NAV2, NCALD, NKX2-8, NR4A3, OAS1, PCDHGC3, PJVK, RAB3A, RASL11A, RELB, RNF43, SAMD4A, SLC1A5, SLC6A15, SMOX, SYTL5, TNFRSF12A, TTLL11, VAV1, VEGFA

Column: supplementary_material_3_deg_list_bbad344.xlsx-venn_diagram-GA
Caption: Click here for additional data file
Genes (43): ACOT4, ADPRH, AGMAT, ALPK3, ANPEP, ARHGEF5, CAND2, CASKIN1, CDK5R2, CHRNA3, CSPG5, CYB5R2, DHRS2, DNAJB9, DTX3, EMILIN2, EML6, EPCAM, EPPK1, FLNC, GIPR, GLUL, HENMT1, HMOX1, MAGI2, MAP6, MARCHF9, PPP1R3G, PRODH2, PRTFDC1, RAPGEF3, RYR1, SALL4, SEC24D, SLC1A1, SLC22A31, SLX1A, SULT1A3, SYT7, TMEM98, TTC39A, ZNF469, ZNF544

Column: supplementary_material_3_deg_list_bbad344.xlsx-venn_diagram-OA_combi
Caption: Click here for additional data file
Genes (98): ABLIM3, ADAT3, AJUBA, ANKRD1, ANXA3, APBB2, APOL1, ARRB1, ASGR1, ASS1, ATF4, BBC3, BCAS1, CABYR, CALR, CCT6B, CDC42EP1, CDCP1, CDKN2D, CFAP263, CITED4, CP, CPEB1, CTPS1, CXCL2, CXCL5, CXCL8, DMRTA1, DOC2B, DPEP1, DPY19L2, EREG, ERFE, ERN1, ESAM, FADS2, FAM228B, FAM86B1, FGA, FGB, FGG, FOSL1, FYN, GADD45A, GAL3ST1, GFPT2, GPD1L, GPR27, GPX2, GRB10, HMGN5, HSPA1A, HTR2B, IL20RB, KCNG1, KDM7A, KRT80, LAMA4, MGAM, MOCOS, MORN4, MT-ND6, MYORG, N4BP3, NAP1L2, NCCRP1, NDRG2, NEB, NECAB2, NES, NFKB2, NGEF, NPAS1, NSUN7, OPLAH, OSBPL6, PALM3, PEAR1, PLAU, PPFIA4, PPP1R15A, PYGB, SACK1A, SH2D2A, SLC16A3, SLC29A4, SNORC, STK33, SYTL1, TCEA1, TF, TMEM268, TMEM79, TNFRSF9, TUBB4B, VAV3, WARS1, XDH

Column: supplementary_material_3_deg_list_bbad344.xlsx-venn_diagram-HG_combi
Caption: Click here for additional data file
Genes (7): AGMO, CIDEB, COL16A1, LONRF3, NR4A1, RPS6KA2, SERPINA3

Column: supplementary_material_3_deg_list_bbad344.xlsx-venn_diagram-OA_HG_combi
Caption: Click here for additional data file
Genes (107): AARS1, ABCG1, ADM2, AKNA, ALDH1L2, ALDOC, ANK2, AP1M2, APLF, APOL6, ARHGEF2, ASNS, ATF3, AXIN2, BCAT1, BEX2, BTC, CA9, CAPN5, CARS1, CBS, CCND3, CDH4, CEBPG, CHAC1, CLGN, CLIC3, COXFA4L2, CSF2RA, CSTA, CYP4V2, DDIT3, DDIT4, EGLN3, EIF4EBP1, EPHA7, FBXL16, FLRT1, FUT1, GDF15, GPT2, HOXB9, HRK, HYAL1, IARS1, ICAM1, IFRD1, IL11, INHBE, INSL4, IRAK2, JDP2, JUN, KCNH1, KIF21B, KLB, KLHL3, LAMC2, LAMP3, LY6K, MCTP1, MTHFD2, NIBAN1, NIPAL4, NUPR1, OGT, PABPC1L, PCK2, PCSK9, PHGDH, PIP5KL1, PLA2G4C, PMAIP1, PRKG2, PRTN3, PSAT1, PSMA1, PYCR1, RAB39B, RBCK1, RGPD6, ROBO3, SERPINE1, SESN2, SLC1A4, SLC43A1, SLC5A5, SLC6A9, SLC7A1, SLFNL1, SMOC1, SNTB1, SORCS2, SPX, STC2, TM6SF1, TRIB3, TSC22D3, TUBB4A, TUBE1, ULBP1, UNC5B, VLDLR, XPOT, YARS1, ZNF674, ZNF853

Column: supplementary_matarial_2_druggable_proteome_docking_result_bbad344.xlsx-OA-Protein
Caption: by molecular docking analysis with OA, HG, GA, OA and HG showed similar patterns (**Supplementary Material 2**)  Click here for additional data file
Genes (100): ABCA1, ABCC2, ABL1, ACE, ACLY, ALB, AMY2A, ANO1, AR, ATP4A, BCHE, BRAF, BST1, C4B, C5, CACNA1B, CACNA1C, CACNA1D, CACNA1E, CACNA1F, CACNA1G, CACNA1H, CACNA1I, CACNA1S, CACNA2D3, CACNG1, CCR4, CHRM1, CHRM4, CHRM5, CPS1, CPT1A, CSF1R, CSF3R, DNMT1, DPYD, DRD2, ERBB2, FGFR1, FLT3, FRK, GAA, GCGR, GLP2R, GRIN2B, GRM5, HCAR2, HCAR3, HCRTR1, HCRTR2, HSD11B1, HTR4, ITGA4, ITGAL, ITGAX, JAK1, JAK2, JAK3, KCNMA1, KEAP1, MAPK11, MGAM, MMUT, MRC1, NNT, NOS1, NOS2, NOS3, PAH, PARP3, PDE3B, PDGFRB, PIK3CD, PLAUR, PTGIS, RARB, RPE65, RYR1, SCN10A, SCN11A, SCN2A, SCN4A, SCN5A, SCN7A, SCN9A, SCNN1A, SLC22A6, SLC22A8, SLC38A4, SLC52A2, SLC6A4, SLC6A8, SOAT1, SRC, TFRC, TLR9, TOP2B, TRPV3, VWF, YES1

Column: supplementary_matarial_2_druggable_proteome_docking_result_bbad344.xlsx-HG-Protein
Caption: by molecular docking analysis with OA, HG, GA, OA and HG showed similar patterns (**Supplementary Material 2**)  Click here for additional data file
Genes (100): ABCA1, ABCC2, ABL1, ACE, ACLY, ADORA1, ALB, AMY2A, ANO1, AR, ATP2B3, ATP4A, BCHE, BRAF, BST1, C5, CACNA1A, CACNA1B, CACNA1C, CACNA1D, CACNA1E, CACNA1F, CACNA1H, CACNA1I, CACNA1S, CACNA2D3, CACNA2D4, CCR4, CHRM1, CHRM4, CHRM5, CPS1, CPT1A, CSF1R, CSF3R, CYP51A1, DHFR, DNMT1, DPYD, ERBB4, FLT3, GAA, GLP2R, GRIN2A, GRIN2B, GRM5, GSR, HCAR2, HCRTR1, HCRTR2, HSD11B1, HTR4, ITGA4, ITGAL, ITGAX, JAK1, JAK3, KCNH6, KCNMA1, KEAP1, KLKB1, MAPK11, MMUT, NNT, NOD2, NOS1, NOS2, NOS3, NTRK3, PARP1, PARP3, PDE3B, PDE4A, PDGFRB, PIK3CD, PLAUR, PTGIS, RAF1, RPE65, RYR1, SCN11A, SCN2A, SCN4A, SCN5A, SCN7A, SCN9A, SCNN1A, SCNN1D, SLC22A8, SLC38A4, SLC6A4, SLC6A8, SOAT1, SRC, TFRC, TLR9, TOP2B, TRPV3, VWF, YES1

Column: supplementary_matarial_2_druggable_proteome_docking_result_bbad344.xlsx-GA-Protein
Caption: by molecular docking analysis with OA, HG, GA, OA and HG showed similar patterns (**Supplementary Material 2**)  Click here for additional data file
Genes (100): ABL1, ACHE, ADRB2, AKR1B1, AKR1C2, AKR1D1, ALOX5, ATIC, ATP2A2, BCR, BST1, C3, CA6, CACNA1A, CACNA1S, CACNA2D1, CACNA2D3, CACNB2, CCND1, CDK6, CPS1, DHODH, DPYD, EEF2, EGF, F10, F11, F7, FDPS, FFAR1, FOLH1, GRIA1, GRIK3, GRM5, HRH1, HSD17B10, HTR7, IDE, IKBKB, IMPDH2, ITGA2B, JAK1, JAK2, KEAP1, KLKB1, MAP3K1, MAPK1, MGAM, MME, MMP9, MR1, MRC1, MTR, NFKB2, NISCH, NOD2, NOS2, NPR1, NPR2, NR3C1, OPRM1, PAH, PARP1, PARP3, PCSK9, PDXK, PIK3CA, PIK3CD, PIK3CG, PLAT, PNP, PRKAA1, PRKCE, RAF1, RET, ROS1, RPE65, RYR1, RYR2, SCN7A, SDHA, SLC38A2, SLC5A2, SLC6A8, SLC7A7, SLC8A1, TH, THRA, TOP2A, TOP2B, TPH1, TPH2, TPMT, TPO, TRPM8, TYMP, TYR, UGCG, VWF, XDH
